Gene lists read by software from the paper's tables and supplementary files (Rummagene). Names were converted to human gene symbols, whatever the organism studied; row order is not kept.

Genes (6): IRX4, HOXD11, HOXA5, HOXC9, HOXD10, HOXA6
Column: ijo-40-04-1180.nxml--Gene
Caption: set of at least 2-fold up-regulated homeobox genes in OSCC samples included 6 genes (**Table I**)  Up-regulated genes (≥2-fold) in OSCC samples relative to non-neoplastic tissue as indicated by microarray analysisHOXD11HOXD10HOXA5IRX4HOXC9HOXA6

Paper: PMC3584618
